Paper: PMC11620869
Gene lists read by software from the paper's tables and supplementary files (Rummagene). Names were converted to human gene symbols, whatever the organism studied; row order is not kept.

Column: ebm-249-10303.nxml-TABLE_3-Gene
Genes (5): APP, CD33, ECHDC3, HLA-DRB1, MS4A4A
